Paper: PMC6512787
Source: Rummagene, which extracts columns of genes from supplementary tables. Genes are given as human symbols even where the study used another organism, and not in the table's order.

Column: ijnrd-12-119.nxml--Gene
Caption: and are either isolated disorders or a component of a multisystem genetic disorder (see **Table 1**)  Steroid resistant nephrotic syndromeSlit diaphragm associatedCD2APNPHS1NPHS2PLCE1TRPC6Actin cytoskeletonACTN4ANLNARHGAP24ARHGDIAINF2YO1EMitochondrial proteinsADCK4COQ2COQ6MTTL1PDSS2Adhesion and glomerular basement membrane proteinsCOL4A3COL4A4COL4A5ITGA3ITGB4LAMB2Nuclear transcription factorsLMX1BNXF5SMARCL1WT1OthersCFHCUBNDGKEMEFVNEIL1PMM2PTPROSCARB2WDR73ZMPSTE24
Genes (33): ACTN4, ANLN, ARHGAP24, ARHGDIA, CD2AP, CFH, COL4A3, COL4A4, COL4A5, COQ2, COQ6, COQ8B, CUBN, DGKE, INF2, ITGA3, ITGB4, LAMB2, LMX1B, MEFV, NEIL1, NPHS1, NPHS2, PDSS2, PLCE1, PMM2, PTPRO, SCARB2, SS18, TRPC6, WDR73, WT1, ZMPSTE24
